Paper: PMC3024252
Gene lists read by software from the paper's tables and supplementary files (Rummagene). Names were converted to human gene symbols, whatever the organism studied; row order is not kept.

Column: 1476-4598-9-319-S6.XLS-Additional_file_6-Unnamed_3
Caption: comparison to parental PC3 cells and to discover potential PC3 holoclone-associated CSC markers. Of 12**6**  Additional file 6Listing of genes up regulated or down regulated in PC3 holoclones compared to parental PC3 cells  Click here for file
Genes (92): HS6ST2 COL17A1 TNRC6C MAPK13 ALDH2 BEST3 BCL11A CAMKV GKN2 IL18R1 ECSCR GPM6B ZNF347 KRT37 SPATA4 SRGAP1 ZNF557 GLS PDE4B KRT75 NRG4 NCF2 FRY GALNT12 WNT5A SOX2 CD274 NECAB1 SLC8A1 IL33R HSPB8 TSPAN8 BCL2A1 TMTC1 TRA IL13RA2 PCDH9 ST6GALNAC2 CALB1 THBD CYP4X1 CDH12 MPP4 SLC10A4 FAM20A C2orf66 EREG FGF13 NELL2 MELTF BMF CYP2E1 IGFBP2 PDK3 GRIK2 HOXB2 CCDC85A LCP1 TFPI2 LRATD1 STOX2 CPEB1 CYP24A1 SERPINE1 MED23 TMC6 ARMCX1 CPNE2 SCARA5 PALMD RIPOR2 MYPN IL1B ADCY8 HTR2C RASSF2 PRTG PAQR5 MACROD2 CCNG2 FAM227B LEF1 LYRM2 SLITRK4 DHRS9 KRT83 CA3 CLDN14 HOXB9 HS3ST5 ELOVL7 SERPIND1
